Source: Rummagene, which extracts columns of genes from supplementary tables. Genes are given as human symbols even where the study used another organism, and not in the table's order.

Genes (9): CTH, DNMT1, DNMT3A, DNMT3B, GNMT, IGF2, MTHFR, MTR, MTRR
Column: 12916_2014_251_MOESM1_ESM.docx-0-Gene

Paper: PMC4310040
